Paper: PMC11846337
Gene lists read by software from the paper's tables and supplementary files (Rummagene). Names were converted to human gene symbols, whatever the organism studied; row order is not kept.

Column: 13071_2025_6689_MOESM4_ESM.xlsx-Table_S7-BCL2L11
Genes (751): UGT8 ATM SPN PRSS38 TVP23C RGMB SOWAHC FAM234B POLM CPSF7 HNRNPU PISD CABLES1 CEP19 PPP1R3D CSNK2A1 ZNF785 ZNF584 USP42 LIPG STEAP2 DOLK SPPL3 ZNF154 PCMTD1 ZNF394 LYSMD1 CCND1 SLC9A1 CSDE1 FYCO1 RAB3IP CUL5 PPP2R5E TJP3 XIAP PAPSS1 RPL12 TMBIM4 SVIP ODR4 APOL6 FGF2 HES4 CGAS CYP4F11 STK16 RBPJ FAM107B H4C15 SRPK1 TOR2A DPP9 TOP2A ARHGAP12 ANKIB1 ZNRF3 PPP1R15B PARK7 SERPINE1 MAP2K3 FOXJ2 POTED IL1RAPL1 PLA2G12A PURA FAM117B CTC1 ZNF574 HUWE1 NSF HAVCR2 BMPR2 RAB5B PHKA1 COLEC10 RPL22 OCIAD2 PRKAA1 KCTD10 PTP4A1 RALGAPB VPS4A RBM4B ZDHHC5 ZNF827 L2HGDH TENT5A POU5F1 CRIPT ZNF805 CDKL1 MAP3K2 ZMAT3 SLC43A2 C6orf89 RSBN1 DCDC2 CNKSR3 AKT2 HES7 ACSM2B THEM6 HSPA1B COL4A1 MELTF POU2F3 PPIL2 EPB42 GINS2 ZNF611 PKNOX1 LAPTM4A BTAF1 DDX3X RPRD2 TRPC4AP MACROH2A1 CAPZA1 CNNM2 SRPRA FHL2 LIFR HIF1A SPRED1 CGNL1 BLCAP H2AC18 RAPGEF1 STMN1 ING4 EIF3H CEBPG NMNAT2 SCIMP LRRC40 SLFN13 CD44 SLCO3A1 SYNCRIP SYT13 SALL3 ULK1 CRISPLD2 KLHL8 ZNF566 WDR45B CCSER2 TFRC VAV3 DNAJB13 HS6ST3 RBM17 PPP1R12A AIPL1 PIGR DUSP14 ZYG11A GABPA TNKS2 EIF1 SOX4 GLCE OSBPL10 ANKRD11 KRT74 NUP42 CCSAP POC1B-GALNT4 CRCP LRRD1 IKBKB ATXN7L3 TNFSF9 RNF19B MAPK7 SNTN GINS4 NIPSNAP1 SLC30A10 ZNF560 AGPAT5 CPM SLC35F5 HMGB1 ANXA5 RRP7A IP6K1 KCNJ8 TP53INP1 SNRPB2 SMYD4 TSPOAP1 SLC6A4 EIF4E ANKRD52 SON UNC93A APH1A SLC7A6OS OTUD7B IREB2 PRKDC USP6NL TMEM54 VEGFA SLC25A4 MLLT1 KLHL21 CAPZA2 MEF2C SLC25A36 CASP10 PUM2 DFFA CNTLN AGO2 CLIP4 RNF111 A1CF PXMP4 UNC13A SH3GLB1 MGARP ALDH1A3 FOLR1 CARD8 SLC26A2 ATP10D IGF2BP1 TUBB2A MYO6 CLPP CCDC6 NCOR2 RPL19 ZNF366 UBA2 SLC35E2B MBNL1 PCYOX1 RWDD1 IFNGR1 LIMS1 SOD2 ZMAT4 FIGN TMA16 PTPRB BZW1 RPRM DNAH17 EML4 MED21 AS3MT ZBTB21 BCL2 SLC12A7 FEM1A CUX1 NFE2L1 B3GNT2 DYNAP CXXC5 ZNF70 KCTD11 KLHL12 PHC3 GNG12 FADS1 BNIP2 CDH6 SRSF10 MRPL50 ATAD5 PSMD13 PABIR2 KCNB1 PPWD1 AACS KHSRP C1orf21 ITGA11 TBC1D21 CUL2 SRCAP ZNF275 SGIP1 NFYA ABHD18 CD2AP SYT2 LETM2 LRRC9 CDC5L ACAA2 HSPA6 RFT1 SRSF2 IPPK CABP4 BRMS1L KIF5C C1orf35 SLC1A5 ATP7B CDC37L1 CLEC2D HNRNPR IRGQ TRIM2 SPRING1 ARHGEF3 ATG9A WDR53 MED24 FARSA TCEA1 TCF7L2 KLHL27 SNX24 SSR1 MED18 RPP25 CSRP1 UBE2H SRP9 DDX51 OTUD6A PIGM SMIM13 SMAD3 RBM20 SPCS3 NNT OMA1 QTRT1 SPARC SEMA4D PEX13 FAM151B HADHB TAMALIN KIF5B SUCO RPS2 NOL10 XKR6 PPP6R1 KIAA1328 YY1 MAP3K9 EN2 FLOT2 RUFY2 MMP13 ZFP1 DAZAP1 RBM12B FEM1C PKM MBD1 LRFN1 SMAD5 SEZ6L ESYT2 FANCF GXYLT2 MRPS10 CDKN1A ZNF587 SMAD7 VDR FBXO28 CNEP1R1 ZFYVE9 VAMP4 PLPP4 FAHD1 GDF11 CARD11 NUP93 ZNF317 ARPP19 SP1 ADAP2 TMEM245 THAP5 ANKRD26 SSH1 CKS1B RNF24 SERPINC1 BBS2 YIPF6 PTGS2 NOTCH2 C21orf91 FCER1G HNF4A PLCG2 PRCC ZNF780A ZNF665 APPL1 DNAJC30 TNFAIP1 RRN3 NAA25 MRPS15 ABI2 MPZL1 IGFBP5 LPIN3 TNFRSF12A SLC16A1 BTN3A2 HK2 FPGS MDM2 SLC29A1 CBX4 PRLR PDHB RAPGEF2 TEX264 PTDSS1 SGMS2 FSD2 VHL ZNF598 PNPT1 EPM2AIP1 GLRA3 DUSP5 THUMPD1 EMC1 OCRL POLR1A ZSCAN25 TRIM8 GOLGA8J DIPK1C KDM6A MSANTD4 INTS1 HYCC2 CHKB ACKR5 MTR TRAPPC2B DTD2 ZNF592 SOX9 ACSS3 ZFHX4 STX4 TIMM50 GNAI3 ZRANB1 GNB1 ERBB2 XRCC2 BTLA P2RY10 RAD23B PTPRJ APOC3 NACA PRRC2C DNAJA1 ILF3 CDKN1B SRPRB DDX19B TAF13 SSRP1 LRRC58 ZFP64 FBXO44 PGLS NCLN ELOVL5 RHOC PPIA TMED5 ORMDL1 INKA2 PHKG2 MYO1B KANSL1 ZIC5 EFNA1 WDR26 SYMPK NACC1 GIGYF1 ADK BMPR1A LCLAT1 RPS6KA5 EXT2 SERPINA4 COX15 PALM2AKAP2 LDHA TMEM9B RBM5 HEATR1 MTMR4 HBS1L LATS1 EPB41 TSPAN9 WARS1 GOLIM4 MRTFB CLOCK HOXA1 RAB11B CCNE1 SRF TNRC18 EPHB2 RAB22A SLC25A32 TAT BCL2L13 ARL10 ANGPT4 TAF15 MYORG KMT2D BARX2 ROBO1 PAGR1 GNB5 BMF PTPN14 SUB1 IGF2 BAZ2A ZNF383 CTNNBL1 GATA6 CTRC ZNF654 FOXL2NB KXD1 PRRC2B MICA FPR1 RIOK3 CCDC30 CCNE2 SLC24A2 QSER1 SLCO1B3 SPIN4 SFRP2 NRL MYBL1 PITRM1 SKI BARHL1 FAM13B MET NCSTN CENPK WIZ ROBO2 DYRK3 BID XKR4 CBX3 NFATC2IP TLE4 C20orf144 C17orf75 RNMT PRPF38A PAIP2 GOLM1 AMER1 MED13 RIPOR1 SHOC2 EPHA4 DEGS1 POLR2A F8A2 SRRM2 RAB10 XRRA1 MUC17 MTF2 SLC25A1 IRAK2 CTNS SCML2 CES1 FAM199X FSCN1 ZNF347 DR1 GPC4 TXNIP XYLB GAPDH ZBTB43 LILRA2 TPM4 CEP55 SLC7A2 DHODH UBN2 FOXN2 UTP4 KMT2A ABCB7 ASAP2 ETNK1 ZNF682 HBP1 AQP3 GPRASP3 BUB1 MYO1D CDK17 SH3KBP1 ZSCAN29 ZNF573 YTHDC1 NEK7 ASGR2 PLXND1 ENTPD1 PXK CCND2 LRP6 SRCIN1 TRAF1 PPP1R16B NAV1 TGFBR2 KLF9 QSOX1 FGD4 MTMR9 SSH2 DPY19L3 SCAMP5 GNA13 MCL1 ZBTB8B ZNF281 ISCA2 WASF3 ZNF772 DMD FKBP4 OR2A4 ELK4 GAB2 COX6B1 AGPAT3 KIF14 SNTB2 DHTKD1 POU2F2 TENT4A TMOD3 NEDD9 NFYC TRIM66 DCTN5 RIMS3 FAM107A WNK1 EIF2A BOD1 RUNX3 SMPDL3B KPNA2 KLF5 ZC3H11A REST HSPA4L LMNB2 SUPT7L NPTX1 ACTN4 NAGK GPATCH8 NOLC1 CASKIN1 PTPN4 BDP1 YTHDF1 REXO1 HAND2 RAP1B TSR1 VLDLR CC2D2A FN1 PEDS1 CRAMP1 TRUB1 DGKZ POLR3K FAM168A CCDC149 IGF1 CLDN12 LHFPL2 FXYD5 CTDNEP1 SUMF2 TMEM33 VMA22 MTPAP IAPP IRAK1 CTNNA3 HSPG2 LIX1L ZNF578 KIF23 CYLC2 F11R MAP3K11 BTG2 QRICH1 APLN OAS3 KIAA1210 SOST NIN PLSCR1 MED12 GABBR2 RPS9 DIP2C FBRS TMBIM6 CPEB4 SAMD8 ZNF703 POM121 COIL

Column: 13071_2025_6689_MOESM4_ESM.xlsx-Table_S8-Genes
Genes (223): NUP93 ANKRD26 ZNF317 EIF3H FKBP4 PPP2R5E KIAA1328 SLC7A6OS IGF1 APLN HNRNPU SRPK1 CSDE1 TRPC4AP CCDC6 RAB5B PAGR1 CBX3 LMNB2 NCSTN CEP55 STX4 LIMS1 SPRING1 IP6K1 MAPK7 COIL CTNNA3 BOD1 DAZAP1 SLC1A5 KPNA2 PTPRB TFRC PKNOX1 KCNJ8 TAF13 TMED5 CNEP1R1 SRSF2 ZNF598 ANGPT4 GABBR2 KLF9 FIGN STMN1 CDK17 SNX24 CCSAP ZNF785 RNF24 SMAD3 CCDC149 MRPS15 ISCA2 CCNE2 PPIL2 WNK1 KANSL1 SRSF10 RUFY2 PEDS1 IRAK1 DDX3X MAP3K11 GINS2 ZFP64 ATAD5 ASGR2 PAIP2 LIX1L NAA25 RAP1B FOLR1 ANXA5 RNF19B PSMD13 SLC9A1 BRMS1L PUM2 PPP6R1 FBRS MED21 MPZL1 PPP1R12A NOL10 DCTN5 RPL12 SCML2 CRIPT SERPINA4 EIF2A SUB1 SH3GLB1 ORMDL1 PRKDC LHFPL2 DTD2 HSPA1B QSER1 BUB1 GNAI3 SUCO ILF3 HEATR1 AACS TNFRSF12A FADS1 MTMR9 KIF5B RBM5 HK2 TMEM54 ZNF682 SPIN4 RRP7A DUSP14 RBM4B EXT2 ANKRD52 RAB22A AGO2 KDM6A GIGYF1 DR1 MTPAP CKS1B TUBB2A MED24 RBM17 RAB10 EPB41 SP1 TAT CABP4 PAPSS1 CCDC30 INKA2 REST OTUD7B FANCF RAB3IP FAM117B CENPK MACROH2A1 SAMD8 SRPRB CSNK2A1 ETNK1 RBPJ PKM SLC12A7 CPSF7 SERPINE1 CCNE1 COLEC10 MAP3K9 GPRASP3 WDR45B MRPL50 PPWD1 MYBL1 LDHA ATG9A RNMT NFYC RPS9 DNAJB13 RPP25 INTS1 VHL SPPL3 SLC7A2 AGPAT5 CAPZA1 APOC3 LYSMD1 YTHDF1 PPIA GAPDH FAM168A ABI2 WDR53 BMF ZDHHC5 MTF2 CEP19 IGF2 SPRED1 ROBO1 SOX4 EIF4E HNRNPR SYMPK IRGQ ANKRD11 SUPT7L KLHL27 CABLES1 EML4 RWDD1 SPCS3 POU5F1 DEGS1 PEX13 VEGFA PXK HES4 KIF23 SNRPB2 NAGK MRPS10 KCTD10 KXD1 RPL19 FAM107A C17orf75 CD2AP EMC1 KIF14 TOP2A SSRP1 XRCC2

Column: 13071_2025_6689_MOESM4_ESM.xlsx-Table_S11-Node2
Genes (65): MYO1D CEP20 PCP4L1 ZFAND5 TOX4 RUNX3 LAX1 DNAJB13 NKD1 BICD2 ZNF451 PLRG1 ZNF582 KIAA1143 HRAS TMEM100 ZNF454 ZNF681 ZNF805 NLRC5 KLHL20 TNIP3 KLF13 ANKRD33B COL4A4 CPOX SLC7A11 SAMD12 CCND2 TRAF3IP2 ITPKB ZNF583 FADS6 KLHL26 KCNB1 PDCD10 PRKCB CLSPN ASNS RCSD1 KCNJ6 TESPA1 FOXO1 GABRB1 KLHL36 KLF10 ZNF800 SERF1A KCNJ11 CADM2 KLHL28 ICOSLG NPAS2 CD28 HOXA10 CDKN1A KLRD1 PPM1E KLF12 ALOX5AP ZYG11A TTLL7 SLC19A3 ZNF417 CCL5
